Paper: PMC4844644
Source: Rummagene, which extracts columns of genes from supplementary tables. Genes are given as human symbols even where the study used another organism, and not in the table's order.

Column: 13277_2015_4215_MOESM1_ESM.docx-0-Marker
Caption: appears as a homogeneous culture of tumor cells with epithelial morphologic features (Supplementary Fig. **1A and B**)  (DOCX 2335 kb)
Genes (11): CD34 NANOG PROM1 CD44 SOX17 PDX1 PAX6 CXCR4 FOXA2 SOX2 CD24
